Paper: PMC10709364
Source: Rummagene, which extracts columns of genes from supplementary tables. Genes are given as human symbols even where the study used another organism, and not in the table's order.

Column: mmc3.xlsx-IgG_proteins-Gene
Caption: Multimedia component 3
Genes (189): ACTG1, ACTN1, ACTN4, AHCY, AIFM1, ALDOA, ANXA2, ARG1, ASNS, ATAD3A, ATAD3B, ATIC, ATP5F1A, ATP5F1B, AZGP1, BOP1, CALML5, CALR, CASP14, CAT, CCT7, CKAP4, COL1A1, COL1A2, CPA4, CSDE1, CSE1L, DCD, DDX17, DDX46, DDX49, DEDD2, DHX30, DLG4, DMD, DNMT1, DOK6, DSG1, DSG2, DSP, EEF1B2, EEF1G, EEF2, EIF3C, EIF3F, EIF3L, EIF4A1, EIF4G1, EMD, ENO1, EXOSC10, EZR, FABP5, FARP2, FAU, FAXDC2, FXR1, G3BP2, GAPDH, GGCT, GSPT1, GTPBP1, H1-0, H1-2, H2AC14, H4C1, HNRNPF, HNRNPH1, HNRNPH2, HNRNPU, HNRNPUL1, HSD17B4, HSP90AA1, HSP90AB1, HSP90B1, HSPA5, HSPA6, HSPA8, HSPD1, IARS2, IMMT, IPO8, IRS4, JUP, KHDRBS1, KIF3B, LACRT, LAMP1, LCN1, LDHA, LGALS7, LMNA, LRRC59, LTF, LYZ, MAP4, MDH1, MDH2, MED7, MMP24OS, MRE11, MRGPRG, MRM3, MSN, MYH10, MYH9, NACA, NPEPPS, NPM1, NSUN2, OAT, OGFOD3, PARP1, PDIA3, PDIA4, PDLIM5, PGK1, PIP, PKM, PKP1, PLS3, POF1B, PPIB, PRKDC, PRPF40A, PRRC2C, PRSS3, PRSS56, PSMA3, PTBP1, PTCD3, PURA, RACK1, RB1CC1, RBM39, RDX, RPL10A, RPL12, RPL22, RPL23A, RPL28, RPL4, RPL6, RPS3, RPS9, RRBP1, RUVBL1, S100A7, SBSN, SERBP1, SERPINB12, SFN, SHROOM3, SLC20A2, SLC25A5, SMC3, SNRPN, SPECC1L, SPEF2, SRP68, SUPT16H, TGM1, TGM3, TMED10, TNPO1, TPI1, TPM3, TTC3, TUBA1A, TUBA1C, TUBB2A, TUBB2B, TUBB3, TUBB4A, TUBB4B, TXN, UBA52, UBQLN4, VCL, VCP, VDAC1, VIM, XRCC6, YWHAB, YWHAE, YWHAG, YWHAQ, YWHAZ, ZBED4

Column: mmc3.xlsx-IP-anti_Snail1-Gene
Caption: Multimedia component 3
Genes (882): AARS1, ABCE1, ABCF1, ABCF2, ACAD11, ACAT1, ACLY, ACSL3, ACTG1, ACTN1, ACTN4, ACTR3, ADAR, ADD1, AFG2A, AFG3L2, AGK, AHCY, AHSA1, AIFM1, AIMP1, AIMP2, AKAP8L, ALDH18A1, ALDH1B1, ALDOA, ALYREF, AMOT, ANKFY1, ANTXRL, ANXA2, ANXA5, AP2A1, AP2B1, API5, ARCN1, ARG1, ARIH2, ASCC1, ASCC2, ASNS, ASPH, ATAD3A, ATAD3B, ATG4B, ATIC, ATP11A, ATP1A1, ATP5F1A, ATP5F1B, ATP5MF, ATXN2L, AZGP1, BAG3, BAG4, BAIAP2, BCLAF1, BLTP1, BOP1, BRD2, BTF3, BYSL, C1QBP, C1orf35, CA2, CALML5, CALR, CALU, CAMK2D, CAMK2G, CAND1, CANX, CAPRIN1, CARMIL2, CASP14, CAST, CAT, CBR1, CBS, CBX3, CC2D1A, CCAR2, CCDC47, CCL28, CCT2, CCT3, CCT4, CCT5, CCT6A, CCT7, CCT8, CDC5L, CDH2, CDK1, CENPE, CEP164, CFL2, CHAF1B, CHD1L, CHD4, CIP2A, CKAP2, CKAP4, CKAP5, CKB, CLASP2, CLIC1, CLINT1, CLPB, CLPX, CLTC, CNOT10, COL1A1, COL1A2, COL4A3, COLGALT1, COPA, COPB1, COPB2, COQ8A, CORO1C, CPA4, CPSF7, CSDE1, CSE1L, CSNK2A3, CTNNA1, CTNNA2, CTNNBL1, CTNND1, CTPS1, CTTN, DACH2, DARS1, DBN1, DCD, DCP1A, DCTN1, DCTPP1, DDB1, DDOST, DDX1, DDX17, DDX18, DDX20, DDX21, DDX23, DDX27, DDX39B, DDX3X, DDX41, DDX42, DDX46, DDX47, DDX49, DDX5, DDX50, DDX6, DEDD2, DEK, DHX15, DHX16, DHX30, DHX36, DHX57, DHX9, DIAPH3, DIS3, DKC1, DLAT, DLG4, DLGAP5, DMD, DNAAF5, DNAJA1, DNAJA2, DNAJA3, DNAJC7, DNAJC9, DNM1L, DNM2, DNMT1, DOK6, DPM1, DRG1, DSG1, DSG2, DSP, DTL, EARS2, EEA1, EEF1B2, EEF1D, EEF1G, EEF2, EFTUD2, EHD4, EIF2AK2, EIF2D, EIF2S3B, EIF3A, EIF3B, EIF3C, EIF3D, EIF3F, EIF3G, EIF3K, EIF3L, EIF4A1, EIF4A3, EIF4B, EIF4ENIF1, EIF4G1, EIF4G2, EIF4H, EIF5, EIF5A2, EIF5B, ELAC2, ELAVL1, ELOA, ELP3, EMD, ENAH, ENO1, EPB41, EPRS1, ERC1, ERCC2, ERLIN2, ERO1A, ESF1, ETF1, EWSR1, EXOSC10, EXOSC9, EZR, FABP5, FAF2, FAM120A, FAM50A, FAM91A1, FANCI, FARSA, FARSB, FASN, FAU, FAXDC2, FBL, FCRL2, FEN1, FGB, FGD6, FH, FHOD1, FIP1L1, FKBP3, FLII, FLNA, FUBP1, FUBP3, FUS, FXR1, FXR2, FYB2, G3BP1, G3BP2, GANAB, GAPDH, GARS1, GART, GCFC2, GFM1, GFPT1, GFY, GGCT, GLO1, GLUD2, GMPS, GNL2, GNL3, GNS, GOLGA2, GOT2, GPI, GRWD1, GSDMA, GSPT1, GSR, GTF3C2, GTF3C4, GTPBP1, GTPBP4, GTSE1, GYS1, H1-0, H1-2, H2AC14, H4C1, HADHA, HADHB, HAPSTR1, HBS1L, HCFC1, HDAC2, HDHD5, HDLBP, HEATR3, HELLS, HLTF, HMMR, HNRNPA0, HNRNPA1, HNRNPA2B1, HNRNPA3, HNRNPAB, HNRNPCL4, HNRNPD, HNRNPDL, HNRNPF, HNRNPH1, HNRNPH2, HNRNPH3, HNRNPK, HNRNPL, HNRNPM, HNRNPR, HNRNPU, HNRNPUL1, HP1BP3, HPRT1, HSD17B12, HSD17B4, HSP90AA1, HSP90AB1, HSP90B1, HSPA1B, HSPA4, HSPA4L, HSPA5, HSPA6, HSPA8, HSPA9, HSPBP1, HSPD1, HSPH1, HTATSF1, IARS1, IARS2, IDH3A, IGF2BP1, IGF2BP3, IK, IL27, ILF2, ILF3, IMMT, IMPDH2, INTS8, IPO4, IPO5, IPO7, IPO8, IPO9, IQGAP1, IRF2BP1, IRS4, JUP, KARS1, KHDRBS1, KHSRP, KIF11, KIF1C, KIF2A, KIF2C, KIF3A, KIF3B, KIF5B, KPNA2, KPNA3, KPNB1, KRI1, KTN1, LACRT, LAMP1, LARP1, LARP4B, LARS1, LCN1, LDHA, LDHB, LEO1, LETM1, LGALS7, LIG3, LIMA1, LMNA, LMNB1, LONP1, LRPPRC, LRRC40, LRRC41, LRRC47, LRRC49, LRRC59, LRRFIP2, LSG1, LSM14B, LTF, LTV1, LUC7L, LUC7L2, LUC7L3, LY75, LYZ, MAGED2, MAGI3, MAP1S, MAP4, MAP7D1, MAPRE2, MARCKS, MARCKSL1, MARK1, MARS1, MAT2A, MATR3, MCM3, MCM4, MCM5, MCM6, MCM7, MCMBP, MDH1, MDH2, MED7, MMP24OS, MOGS, MOV10, MPP2, MPRIP, MRE11, MRGPRG, MRM3, MRPS27, MRPS35, MSH6, MSI2, MSN, MTDH, MTHFD1, MTHFD1L, MTREX, MYBBP1A, MYH10, MYH14, MYH9, MYL12A, MYL6, MYO15A, MYO16, NAA16, NACA, NAP1L4, NASP, NCAPD2, NCAPG, NCAPH, NCBP1, NCLN, NDUFB5, NDUFS1, NDUFS3, NDUFV1, NELFA, NIFK, NME2, NOB1, NONO, NOP14, NOP2, NOP56, NOP9, NPEPPS, NPM1, NSUN2, NUCLEOLIN, NUFIP2, NUP133, NUP155, NUP50, NUP93, NVL, OAT, OGFOD3, ORC2, ORC3, ORC5, OSBPL8, P4HB, PA2G4, PABPC1, PABPC4, PABPN1, PAF1, PAICS, PARP1, PCBP1, PCBP2, PCK2, PCNA, PDCD4, PDCD6IP, PDHB, PDIA3, PDIA4, PDIA6, PDLIM5, PDS5B, PELO, PEPD, PFAS, PFKP, PGAM5, PGD, PGK1, PGM1, PGRMC1, PHB1, PHB2, PHGDH, PIP, PIWIL3, PKM, PKP1, PLAA, PLEC, PLS3, PNN, POF1B, POLD1, POLDIP3, POLR1G, POP1, PPIA, PPIB, PPM1G, PPP1CA, PPP1CB, PPP1R10, PPP1R12A, PPP1R9A, PPP2R1A, PPP5C, PPP6R3, PRCC, PRDX1, PRDX3, PRDX6, PRIM2, PRKCSH, PRKDC, PRMT3, PRPF19, PRPF4, PRPF40A, PRPF6, PRRC2A, PRRC2C, PRSS3, PRSS56, PSIP1, PSMA3, PSMA4, PSMC1, PSMC4, PSMD10, PSMD11, PSMD2, PSMD4, PSPC1, PTBP1, PTCD1, PTCD3, PTPN1, PUF60, PURA, PWP1, PYGL, QARS1, RACK1, RAD50, RAI14, RALY, RAN, RANBP1, RANGAP1, RARS1, RAVER1, RB1CC1, RBBP7, RBFOX2, RBM10, RBM14, RBM28, RBM39, RBM5, RBM6, RCC2, RCN1, RCN2, RDX, REPIN1, RFC1, RFC2, RFC3, RFC4, RIOK2, RNF20, RNF40, RNGTT, RNH1, RNPEP, RPA1, RPAP3, RPL10, RPL10A, RPL11, RPL12, RPL13, RPL14, RPL15, RPL17, RPL18, RPL18A, RPL22, RPL23, RPL23A, RPL24, RPL26, RPL27, RPL27A, RPL28, RPL3, RPL30, RPL31, RPL34, RPL35, RPL35A, RPL36, RPL37A, RPL38, RPL4, RPL5, RPL6, RPL7, RPL7A, RPL8, RPL9, RPLP0, RPLP2, RPN1, RPS10, RPS11, RPS12, RPS13, RPS14, RPS15A, RPS16, RPS17, RPS18, RPS19, RPS2, RPS20, RPS23, RPS25, RPS28, RPS3, RPS3A, RPS4X, RPS5, RPS6, RPS6KA2, RPS7, RPS8, RPS9, RPSA, RRBP1, RRM1, RRP1B, RSL1D1, RTCB, RTRAF, RUVBL1, RUVBL2, S100A7, SAFB, SAMHD1, SAMM50, SARS1, SART1, SART3, SBSN, SCAF4, SCARA3, SCYL1, SDHB, SEC63, SERBP1, SERPINA12, SERPINB12, SET, SF1, SF3A1, SF3A3, SF3B1, SF3B2, SF3B3, SFN, SFPQ, SFXN1, SGSM2, SHMT2, SHROOM3, SKIC2, SLC16A1, SLC1A5, SLC20A2, SLC25A11, SLC25A13, SLC25A24, SLC25A5, SLC3A2, SLC4A1AP, SLCO4C1, SLIRP, SMARCA5, SMARCC1, SMC1A, SMC2, SMC3, SMC4, SMC6, SMR3B, SNAI1, SND1, SNRNP70, SNRPD2, SNRPD3, SNRPE, SNRPN, SNW1, SNX9, SOD1, SPART, SPECC1L, SPEF2, SPTAN1, SPTBN1, SRM, SRP68, SRP72, SRPK1, SRPRA, SRRM1, SRRT, SRSF1, SRSF11, SRSF4, SSB, SSRP1, STAU1, STIP1, STRAP, SUB1, SUPT16H, SYAP1, SYNCRIP, TACC3, TAF15, TAGLN2, TARBP2, TARS1, TARS2, TCP1, TDRKH, TFB1M, TFIP11, TGM1, TGM3, THOC2, THRAP3, TIMM44, TJP2, TKT, TMED10, TMEM109, TMEM33, TMPO, TNPO1, TOP1, TOP2A, TOP2B, TPI1, TPM3, TRAFD1, TRAP1, TRIP4, TRPM4, TSLIG3A, TSR1, TTC3, TUBA1A, TUBA1C, TUBB, TUBB2A, TUBB2B, TUBB3, TUBB4A, TUBB4B, TUBG2, TUBGCP2, TUFM, TUT4, TXLNA, TXN, TXNDC5, U2AF2, U2SURP, UBA1, UBA52, UBAP2, UBAP2L, UBE2N, UBE3C, UBQLN4, UFL1, UHRF1, UNC13B, UPF1, UPF3B, UQCRC1, UQCRC2, UQCRFS1, URI1, USP10, USP28, UTP14A, UTP20, VCL, VCP, VDAC1, VDAC2, VIM, VPS35, VPS4A, VRK3, WBP11, XPO1, XRCC5, XRCC6, XRN2, YBX1, YBX3, YTHDF2, YTHDF3, YWHAB, YWHAE, YWHAG, YWHAQ, YWHAZ, ZBED4, ZC3H11A, ZC3H11B, ZC3H15, ZC3HAV1, ZFC3H1, ZNF207, ZNF281, ZNF284, ZNF598, ZNF629
